Source: Rummagene, which extracts columns of genes from supplementary tables. Genes are given as human symbols even where the study used another organism, and not in the table's order.

Genes (29): RPS6KA5 INSRR RPS6KA1 MAPK3 INSR SOS2 RAF1 MAP2K1 RPS6KB1 MAP2K3 RASA1 IRS2 RPS6KA6 RPS6KA2 MAPK1 IRS1 MAP2K2 IGF2 ELK1 RPS6KA4 SOS1 IGF2R RPS6KA3 INS IGF1 RPS6KB2 FOS IRS4 IGF1R
Column: 13229_2020_359_MOESM3_ESM.xlsx-Panther_IGF1_MAPK-Unnamed_0
Caption: We first assessed the effect of IGF-**1**  Additional file 3: Supplementary Table 1

Genes (199): DCLK1 PKIB EDC4 SORBS2 SLC9A6 KIF5A ERBB3 KLHL31 STIMATE-MUSTN1 IL32 ABLIM1 NRF1 DDR1 FXYD6 PDLIM7 DCAF6 ATP2B1 XRCC5 MYBPC1 ITGB1 TNNT2 MFAP5 PTPRN SYN1 COL6A6 LAMB2 CTSC TRIM38 ST3GAL4 IDS TMEM35A MTERF4 CD36 DXO AGBL4 RYR1 PRKG1 MYOM1 SPATS2L TMOD2 SPOCK1 ACLY HLA-A GABBR1 TMEM182 HMGCS1 TRIM63 ABLIM3 ARMH4 ANO6 PITX2 TCF4 SLFN12 GAD2 CACHD1 CTNND1 SYP TENM1 TPM1 PCDHA10 BRD2 CYTH3 FKBPL MYL4 PITX1 PES1 BEX5 F5 NME1-NME2 MAP1B GRIN3A MAN2A2 PAK4 SETD1B GOLGA7B COCH HPCAL1 RTN1 PAK3 WSB2 SEC31A MATCAP2 ACSF2 HCN2 NTRK1 ITM2A PSME1 NUTF2 NAP1L3 ABCB7 PCMT1 TRMT6 UBE2F TNXB ANKMY1 GDPD2 COL25A1 HLA-DMA AFF2 NCS1 SYT7 OBSL1 VSNL1 SYNPR RBM24 ABR HSPA1B SUSD4 XIRP1 TMEM229B NPY5R STAU2 MYH7B CEPT1 PLEKHG5 LSR NKAPD1 SNRNP70 TMEM176A DLGAP4 ARPP21 GNAS NACA ATP1A3 KLF8 HSPA8 CBLN1 SVIL SNX27 LRRC39 NBPF1 PRKAR1A CELF1 NIBAN1 MGARP TCOF1 ACTN3 EPB41L1 MTMR3 EMC10 PAPLN NUP93 TIMP2 CPNE8 ACHE MYOF PRG4 MFF KLF4 SMPD4 GABRB3 ITSN1 ATF5 SMARCE1 SKOR1 BIN1 PTGES3L-AARSD1 SUPT5H ALCAM RGS3 ZCCHC12 PHF1 NGFR OLFML2B FRMD3 HSPB7 WFIKKN2 RAB38 NAP1L5 C3orf52 CUX1 TPM3 HLA-DPB1 SLC7A5 C4B TBX15 MYO18B ACSL4 TMEM176B ELMOD1 MAPKAP1 ERG ZFAND1 ELP5 PHLDB2 DOK7 MAGEE1 UBXN11 VARS2 TTC13 PDE4DIP ARHGEF7 DNAJC6 CKMT2 RAB27B ATP1B4 SUPT7L SLC12A1 ARNT2
Column: 13229_2020_359_MOESM5_ESM.xlsx-shared_IGF1_recovery-gene_name
Caption: differences between ASD and controls. Differential expression analysis between ASD-H2O and control-H2O samples identified **3**  Additional file 5: Supplementary Table 3

Genes (180): TNNT3 PDLIM5 IL10RB NEFM CRLF1 PRG4 NRK MAPK9 FHL1 BIN1 XIRP2 CTNNB1 ANKRD2 SEC31A DHX16 PDXK R3HCC1L BTBD9 BUB1B MYF6 MAOA TCF12 RPS3 RGPD6 GRIK1 BIRC2 TMBIM6 ELN TNNT1 GNAS ARMCX4 TMCC1 PFN2 PCDHB13 LTK ATP2B4 SYNPO2L EEFSEC SYT2 VWA3A ADAM15 ZEB2 CAPN3 KCNJ6 ELL TRIM63 SGCA VARS2 KLHL30 ANKH CKMT2 SF1 TBX1 MCFD2 SLN SPATA33 ACTC1 FAAP20 XPO1 PKM MLIP CRYAB MYO18B ITGB1BP2 IL17B CCT5 PSMD1 ATP2B3 STK26 AFF2 MORF4L2 PTGDS DDX39B CHRNB1 COL11A2 SYPL2 KIAA0319 ASB2 HSP90AB1 ADGRG5 CDC42SE1 COL6A3 SRSF1 NPY5R MYPN KIF1A ALDH1A3 SLCO1C1 NLGN4X TPM2 S100A1 RBM3 RPLP0 ECEL1 ATP5F1C CEP20 MYBPC1 UGT3A1 TRIM6 MB RLIG1 NMNAT2 TEAD4 ABRA ATRAID MAPRE2 KCNJ3 CNKSR2 MYOT TP63 CHRNG RTN3 GNAL VGLL2 HDLBP RPS15A NEB LDAH ALX4 SST RPS2 RRM2 TBC1D22A GPS2 SMC1A COBL DDIAS PCDHGB4 RPL4 ADCYAP1 PRKAG3 ABCC3 ASB4 PGAM2 ANKRD34B TCERG1L RPS6KB2 MYOF TUBB6 SAE1 CD38 COL3A1 LMO7 MYL2 S100A13 NMRK1 SYNE2 MEIS1 SLC6A17 TMED2 RPL3 HSPB7 PDE4DIP TAP2 TTC8 SULF1 ANKRD46 LRP1 FN1 RGPD2 MYH2 ARHGEF28 XIRP1 CHTOP CCDC144A ENO3 LDB3 BARX2 CDC16 RGPD5 CUZD1 ERAL1 ARHGEF38 CTNNA3 ATXN3 ABR RSPO3 GABBR1 MUSK TXNRD1
Column: 13229_2020_359_MOESM5_ESM.xlsx-shared_IGF1_exacerbation-gene_name
Caption: differences between ASD and controls. Differential expression analysis between ASD-H2O and control-H2O samples identified **3**  Additional file 5: Supplementary Table 3

Paper: PMC7320548
